Paper: PMC10008172
Source: Rummagene, which extracts columns of genes from supplementary tables. Genes are given as human symbols even where the study used another organism, and not in the table's order.

Column: v1.xml-Table_1-Trait
Genes (5): LDLR, APOE, COL18A1, APOA5, TG
